Paper: PMC4872073 (part 3 of 4)
Gene lists read by software from the paper's tables and supplementary files (Rummagene). Names were converted to human gene symbols, whatever the organism studied; row order is not kept.

Column: supp_gkv1528_nar-02930-x-2015-File004.xlsx-Table_S2C-Unnamed_1
Caption: SUPPLEMENTARY DATA
Genes (894): ABCF3, ABCG1, ABHD11, ABHD3, ACAA1, ACAD8, ACADM, ACADVL, ACAP3, ACAT1, ACBD5, ACBD6, ACP2, ACSM1, ACSS2, ACTR10, ACTR6, ADCK5, AFMID, AGFG2, AGK, AKR1C3, AKTIP, ALAS1, ALCAM, ALS2CL, AMOTL2, ANAPC11, ANAPC13, ANGPTL6, ANK1, ANO8, ANTKMT, AP1S1, APOL1, APOL2, ARAP2, ARF5, ARHGAP45, ARHGEF3, ARL6IP4, ARPC5L, ARSA, ARV1, ARVCF, ASB13, ASB6, ATF3, ATG101, ATG16L2, ATG9B, ATOH8, ATOX1, ATP10D, ATP5F1E, ATP5MC1, ATP5ME, ATP5MG, ATP5MK, ATP5PF, ATP6V0B, ATP6V0E2, ATP6V1F, ATP6V1G1, AURKAIP1, AVEN, AVPI1, B2M, B3GAT3, BABAM1, BAMBI, BARX2, BAX, BBLN, BBS2, BCAR1, BCL2L12, BCL7B, BDH1, BICDL2, BLOC1S4, BLVRB, BMX, BTG2, BTNL9, C15orf61, C1orf115, C3, CADM2, CALCOCO1, CAMK1, CAMK2B, CAMK2D, CAPN2, CARD14, CARS2, CASP4, CATSPERG, CBX7, CCDC107, CCM2, CCNDBP1, CCNH, CCNL2, CDC34, CDKN1A, CDKN2A, CDKN2B, CEBPB, CEBPD, CEMIP2, CENPT, CES4A, CETN3, CFAP68, CGN, CHCHD1, CHCHD3, CHMP4B, CHST2, CIAO3, CIAPIN1, CINP, CITED2, CLDN7, CLN5, CLNS1A, CLTB, CLU, CMPK2, CNBP, CNTNAP3, COA6, COL18A1, COL6A1, COL6A2, COMMD6, COMT, COMTD1, COPS5, COPS7A, COQ10B, CORO1B, COX14, COX17, COX4I1, COX5A, COX5B, COX6B1, COX6C, COX7A2, COX7B, COX7C, COXFA4, CPNE7, CPPED1, CPQ, CPT2, CPTP, CROT, CRY2, CRYAB, CRYL1, CSGALNACT1, CSPG5, CSRNP1, CTSH, CTSL, CTSO, CUTC, CWC15, CXCL10, CXCL11, CXCR4, CXXC5, CYB561D2, CYP2R1, CYP39A1, CYTH1, CZIB, DAPK3, DBI, DCBLD1, DCXR, DDX24, DDX28, DDX49, DDX60, DDX60L, DGAT2, DGCR6, DGKQ, DGLUCY, DGUOK, DHRS1, DHRS7, DHRS7B, DIO3, DIPK1A, DLEC1, DMAC1, DNAJC1, DNAJC30, DNAJC9, DNASE1L1, DNLZ, DOHH, DPM1, DPM3, DTD1, DUS1L, DUS3L, DUSP10, DUSP14, DUSP15, DUSP23, DUSP28, DUSP3, DYNLT1, DYRK4, E2F4, E4F1, ECHDC3, ECI1, EDF1, EFCAB11, EFNA1, EHD4, ELF3, ELMO3, ELMOD3, ELP4, EMD, EME2, EML2, ENDOG, ENGASE, ENHO, ENTREP2, EPB41L3, EPHX1, EPHX2, EPN3, EPS8L2, ERAP1, ERRFI1, ETV7, EXD3, EXOC4, EXOSC1, EXOSC3, EXOSC7, EYA2, FADS3, FAM32A, FASTK, FBXL15, FBXL8, FDX1, FEZ2, FGFBP3, FHOD3, FIS1, FKBP3, FLYWCH1, FRAT2, FTCD, FUNDC2, FXYD3, GAB3, GABARAPL1, GADD45A, GADD45G, GADD45GIP1, GALNT18, GALT, GARNL3, GATD3, GBP3, GCDH, GCHFR, GCLC, GCLM, GEMIN7, GET4, GFM1, GINM1, GLMN, GMPR, GOLGA7, GOLT1A, GOT1, GPC6, GPNMB, GPR158, GPX1, GPX4, GRAMD1C, GSTA4, GSTK1, GSTM3, GTF2B, GTF2F2, GTF2H4, GTF2H5, GTPBP2, GUK1, H2AC6, H2AJ, H2BC12, HACL1, HADHB, HAGH, HAGHL, HDAC3, HEBP2, HELQ, HELZ2, HERC5, HERC6, HIBADH, HIGD2A, HINT1, HINT2, HLA-A, HLA-C, HLA-E, HLA-F, HMGN3, HMOX2, HOOK2, HOXA10, HPN, HPS3, HSBP1L1, HSD3B7, HSF4, HSPA4L, HSPA6, HSPB8, HSPBAP1, HTRA1, ID1, ID2, ID3, IDH1, IDUA, IFI27, IFI27L1, IFI35, IFI44, IFI44L, IFI6, IFIH1, IFIT1, IFIT2, IFIT3, IFITM1, IFITM3, IFNGR1, IFRD1, IGFBP3, IL11RA, IL17D, IL17RC, IL6R, IMMP2L, IMPDH1, ING5, INO80C, IRF1, IRF3, IRF9, ISCA2, ISCU, ISG20, ISOC2, ITPKC, IVD, IZUMO4, JADE2, JAKMIP3, JUNB, JUND, KCNK13, KHNYN, KIFC3, KLF15, KLF6, KLHDC8B, KRT10, KRT75, KRT8, KRTCAP3, KSR1, LACTB2, LARGE1, LDHD, LENG8, LENG9, LHPP, LLGL2, LMF1, LPIN1, LPIN3, LRATD2, LRCH4, LRFN4, LRRN1, LSM10, LSM3, LSM6, LTBR, LYPLAL1, LYSET, MACROD1, MAD2L1BP, MAGOH, MAN2C1, MAP3K14, MAPK8IP3, MAPRE1, MAPRE2, MAX, MCCC1, MDH1, MEAK7, MECR, MED11, MED8, MEGF6, METTL17, METTL23, MFSD8, MGAT1, MGMT, MGST3, MIB2, MICALL2, MICOS13, MIGA2, MLYCD, MMEL1, MOSPD2, MOV10, MPDZ, MPG, MPV17, MRI1, MRNIP, MRPL13, MRPL17, MRPL20, MRPL33, MRPL39, MRPL40, MRPL43, MRPL46, MRPL55, MRPL57, MRPL58, MRPS11, MRPS18C, MRPS21, MRPS22, MRPS23, MRPS26, MRPS34, MSRB2, MSX2, MT2A, MT3, MTIF3, MTX2, MUS81, MVP, MX1, MYL12A, MYL12B, MYL6, MYL9, MYLIP, MYRIP, NADK, NAPA, NAPRT, NCDN, NDN, NDRG4, NDUFA1, NDUFA10, NDUFA11, NDUFA12, NDUFA2, NDUFA6, NDUFA7, NDUFAF1, NDUFAF8, NDUFB1, NDUFB2, NDUFB6, NDUFB7, NDUFC1, NDUFS2, NDUFS4, NDUFS5, NDUFS7, NECAP1, NECTIN4, NENF, NEU1, NEURL3, NFKBIA, NFKBIB, NFKBID, NGLY1, NGRN, NHERF1, NINJ1, NIT2, NME3, NMRK1, NOL3, NOP10, NOXA1, NPDC1, NPRL2, NPTX1, NQO1, NQO2, NR1H2, NRBP2, NRXN1, NSFL1C, NSMCE3, NT5C, NTNG1, NUBP1, NUDT18, NUDT22, NUPR1, OASL, OGFR, OGG1, OPLAH, ORMDL3, OST4, OSTF1, OVGP1, OXLD1, P2RX4, P3H2, PARK7, PARP10, PARP12, PARP6, PCBD1, PCSK7, PCYT2, PDCD5, PDHA1, PDHB, PDRG1, PEA15, PEBP1, PEF1, PELI2, PEX11G, PEX16, PEX2, PEX3, PFDN2, PFDN5, PGAP3, PGGHG, PGM1, PGM2L1, PGP, PHB2, PHF1, PHLDA3, PHPT1, PHYKPL, PIDD1, PIK3IP1, PIM1, PIM2, PINK1, PIP4P1, PKP3, PLA2G4A, PLA2G4F, PLCB3, PLCG2, PLD3, PLEKHH3, PLSCR1, PLXDC2, PMAIP1, POLE4, POLG, POLR2C, POLR2L, POP5, PPCS, PPFIA3, PPIC, PPIH, PPOX, PPP1R14C, PPP1R15A, PPP4C, PPT2, PRDM4, PRDX2, PREB, PREP, PRICKLE4, PRKCA, PRKCH, PRODH, PROM2, PSEN2, PSMB10, PSMB8, PSMB9, PSMD9, PSME1, PSME2, PSMG1, PSTK, PTK6, PTPMT1, PTRH1, PUS1, PUSL1, PYCR2, PYGL, PYM1, QTRT1, RAB24, RAB32, RAB9A, RAD51C, RAI14, RAP1B, RBCK1, RBMX2, RBX1, RCE1, RETSAT, REX1BD, RGL1, RGS14, RHBDF1, RHEB, RHOT2, RHOU, RHOV, RIGI, RILP, RMDN3, RNASEH2C, RNF114, RNF207, RNF7, RNH1, ROMO1, ROR2, RORC, RPA2, RPL26L1, RPL41, RPP25L, RPS27L, RPS6KA2, RPS6KB2, RRAGC, RRAS, RRS1, RSAD1, RSAD2, RSPO1, RTL8C, RTN1, RTTN, RUFY4, S100A11, S1PR3, SAMD4A, SAP25, SBDS, SCAND1, SCGB1D2, SCO2, SCRN2, SDHB, SDR39U1, SEC61B, SECTM1, SELENBP1, SELENOK, SELENOM, SELENOP, SEMA3C, SEMA6A, SEPHS2, SERF2, SERINC2, SERTAD1, SERTAD3, SESN2, SF3B6, SFXN3, SGK1, SGSH, SH3BP4, SH3GLB2, SHB, SIN3B, SIRAL2, SIRT7, SIVA1, SKOR1, SLC16A9, SLC17A5, SLC20A1, SLC25A12, SLC25A20, SLC25A28, SLC25A29, SLC30A1, SLC30A3, SLC39A11, SLC3A2, SLC44A3, SLC52A3, SLC5A2, SMARCD2, SMIM20, SMIM29, SNAPC1, SNX1, SNX11, SNX3, SNX7, SOCS1, SP100, SP110, SPAG7, SPRYD3, SPSB2, SPSB3, SQOR, SQSTM1, SRA1, SRCIN1, SREBF1, SRI, SRP14, SRSF5, SRXN1, SSBP4, SSH3, ST6GALNAC4, STARD13, STAT1, STBD1, STN1, STOML1, STRADB, STUB1, STX18, STX4, STYK1, SULT1A1, SUOX, SUPT4H1, TAF12, TAF6L, TAP1, TAPBPL, TBC1D10A, TBCB, TCEAL1, TDP1, TDRD7, TDRKH, TELO2, TEPSIN, TEX264, TFAP2A, TFEB, THAP7, THOP1, TIMM17B, TIMM44, TIMM8B, TK2, TLL2, TLR3, TM2D1, TM2D2, TMBIM4, TMED3, TMEM120A, TMEM134, TMEM141, TMEM14B, TMEM208, TMEM219, TMEM222, TMEM258, TMEM259, TMEM51, TMEM79, TMEM80, TMTC2, TNFAIP8, TNFRSF12A, TNFRSF14, TNIK, TOM1, TOMM5, TOMM6, TOMM7, TOP3B, TOR1AIP1, TPK1, TRADD, TRAFD1, TRAK2, TRAM1L1, TRANK1, TRAPPC3, TRIM22, TRIM3, TRMT2A, TSEN54, TSPAN31, TSPAN5, TSPO, TSPYL2, TUBA4A, TUBGCP5, TUSC2, TWIST1, TXNDC17, TXNL4A, TXNRD2, UBA7, UBC, UBL5, UCKL1, UFSP2, UPF3A, UPK3A, UPP1, UQCC3, UQCC5, UQCC6, UQCR10, UQCR11, UQCRB, UQCRH, UQCRQ, USP25, UST, UXS1, VAMP2, VAMP8, VEGFA, VPS45, WASHC3, WDFY2, WDR77, XPA, YJU2B, ZBTB22, ZCCHC3, ZFAND2A, ZFP36, ZMYND15, ZNF428, ZNF433, ZNF513, ZNF541, ZNF692, ZNF75D, ZNF768, ZNF787, ZNFX1, ZNHIT1, ZSCAN18

Column: supp_gkv1528_nar-02930-x-2015-File004.xlsx-Table_S2C-Unnamed_2
Caption: SUPPLEMENTARY DATA
Genes (1880): AACS, AAK1, AARS1, ABCA1, ABCA5, ABCB10, ABCC11, ABHD5, ABI2, ABLIM1, ACACB, ACAP2, ACBD7, ACSS3, ACTR3, ADAM17, ADAM9, ADD3, ADGRF4, ADGRG1, ADGRG3, ADGRG6, ADGRV1, ADM2, ADNP2, ADPRHL1, ADRA2A, AFF4, AFG2A, AFTPH, AGA, AGAP1, AGO3, AGR2, AGXT, AHCTF1, AHI1, AIG1, AKAP11, AKAP5, AKAP6, AKAP7, AKNA, AKTIP, ALDH16A1, ALDH1L2, ALDH2, ALDH3A2, ALG10, ALG10B, ALG11, ALG2, ALG9, ALKBH8, ALMS1, ALPK1, ALPP, AMFR, ANG, ANK1, ANK2, ANKFY1, ANKIB1, ANKLE2, ANKRA2, ANKRD11, ANKRD12, ANKRD27, ANKS1B, ANLN, ANO3, ANO6, ANP32B, ANPEP, AOX1, AP2B1, AP3B1, AP3D1, APBB2, APC, APH1B, APOBEC3B, APOL6, APOLD1, APPBP2, APPL1, AQR, ARAP2, ARF1, ARFGAP3, ARFGEF3, ARFIP1, ARHGAP21, ARHGAP26, ARHGAP35, ARHGAP9, ARHGEF12, ARHGEF2, ARHGEF25, ARHGEF38, ARID1A, ARID2, ARID4A, ARID5B, ARL1, ARL13B, ARL5B, ARL6IP6, ARPC1A, ARPC5L, ARRDC3, ARRDC4, ASAP2, ASB7, ASH1L, ASNS, ASPM, ASS1, ASTN2, ASXL2, ATAD2, ATE1, ATF1, ATF2, ATF3, ATF4, ATF5, ATF6, ATG101, ATG13, ATL2, ATL3, ATM, ATP11A, ATP2A2, ATP2B1, ATP2C1, ATP2C2, ATP6AP2, ATP6V1C2, ATP6V1E2, ATP8B1, ATRN, ATRX, ATXN1, ATXN1L, ATXN2L, ATXN7, AURKA, AURKB, AZI2, AZIN1, B3GALNT2, B4GALT1, B4GALT6, BACE1, BACH1, BAG4, BAG5, BAGE, BARX1, BAZ1B, BBIP1, BBX, BCAP29, BCAR3, BCAS3, BCAT1, BCL11B, BCL2, BCL6, BCL9, BCL9L, BCLAF1, BCOR, BEST1, BET1, BET1L, BEX1, BEX4, BFAR, BHLHA15, BHLHE41, BHMT, BIRC2, BIRC5, BIRC6, BKGD, BLOC1S3, BLTP1, BLTP3A, BMAL1, BMAL2, BMP6, BOD1L1, BPNT2, BPTF, BRAF, BRCA1, BRCA2, BRD4, BTAF1, BUB1, BUB1B, BUB3, C18orf54, C22orf23, C2CD2L, C2orf69, C5, CALCOCO2, CALR, CALU, CAMK1D, CAMSAP1, CANX, CAPS, CASK, CAST, CBFB, CBL, CBLL1, CBS, CBX4, CBX5, CCDC110, CCDC15, CCDC40, CCDC91, CCN5, CCNB1, CCNB2, CCNI, CCNT1, CCNY, CCP110, CCPG1, CCR2, CCSAP, CCT6B, CD2AP, CD55, CD74, CDC20, CDC25B, CDC25C, CDC27, CDC42BPA, CDC50A, CDCA2, CDCA5, CDCA8, CDH1, CDH15, CDK1, CDK12, CDK13, CDK14, CDK2AP2, CDK5RAP1, CDK5RAP2, CDKAL1, CDKN1B, CDKN3, CDON, CDR2, CDYL, CEBPB, CENPA, CENPE, CENPF, CENPI, CENPU, CEP120, CEP126, CEP128, CEP135, CEP164, CEP350, CEP44, CEP55, CEP57, CEP57L1, CEP89, CFAP263, CGGBP1, CHAC1, CHD1, CHM, CHRAC1, CHRM3, CIMAP1B, CIP2A, CISD2, CIT, CKAP2, CKAP2L, CKAP5, CKS1B, CLASP1, CLASP2, CLCC1, CLCN4, CLDN12, CLDN15, CLDN7, CLGN, CLIC4, CLINT1, CLIP1, CLK1, CLOCK, CLTRN, CMKLR2, CMSS1, CMTM4, CNIH1, CNNM2, CNNM4, CNOT6L, CNOT7, CNST, CNTN2, CNTN4, COG3, COG5, COL16A1, COL22A1, COL4A2, COLGALT2, COMMD1, COMMD2, COPA, COPB1, COPG1, COX7A2L, CPD, CPEB3, CPEB4, CPLANE1, CPLANE2, CPS1, CPSF2, CPT1A, CRCP, CREB1, CREB3, CREB3L2, CREBBP, CREBL2, CREBRF, CREBZF, CRELD2, CRMP1, CRTC2, CRTC3, CSF3R, CSGALNACT2, CSNK1A1, CSNK1G1, CSNK1G3, CSNK2A2, CSTA, CTBS, CTDSP2, CTDSPL2, CTH, CTIF, CTSK, CTSV, CUL5, CYB561, CYFIP2, CYLD, CYP1A1, CYP1B1, CYP20A1, CYP4V2, CYTH4, DACT1, DAP, DBF4, DBF4B, DCAF10, DCAF12, DCDC2B, DCLRE1A, DCLRE1C, DCTN1, DCTN4, DCTN5, DDC, DDIAS, DDIT3, DDIT4, DDX17, DDX21, DDX49, DDX53, DDX6, DEK, DENND1B, DEPDC1, DEPDC1B, DHRS3, DHX29, DIAPH3, DIDO1, DLGAP4, DLGAP5, DMTF1, DNAH10, DNAH5, DNAH7, DNAJA3, DNAJB11, DNAJB7, DNAJB9, DNAJC10, DNAJC3, DNASE2, DNHD1, DOCK3, DOP1A, DPAGT1, DPY19L3, DPY19L4, DPYSL2, DR1, DSP, DUT, DYM, DYNC1H1, DYNC2H1, DYNLT2, DYRK3, E2F7, ECT2, EDEM1, EDEM2, EDEM3, EEF2, EFCAB13, EFCAB6, EFCAB7, EFHD1, EFR3A, EGF, EGFR, EGLN1, EHBP1L1, EHHADH, EIF1, EIF1AX, EIF2S2, EIF4EBP1, EIF4EBP2, EIF4H, EIF5A2, ELMOD2, ELP1, EMB, EME1, EMILIN1, EML5, EMSY, ENG, ENOX2, ENPP1, ENTPD3, ENTPD7, EP300, EP400, EPB41L5, EPHA2, EPHA4, EPRS1, ERAP1, ERBIN, ERC1, ERCC6L2, ERI2, ERLEC1, ERN1, ERN2, ERO1B, ERP44, ERRFI1, ESCO2, ESPL1, ESRP1, ESYT1, ESYT2, ETF1, ETNK1, ETV5, EVC, EVI5, EWSR1, EXOC5, EXOSC6, EXOSC8, EXPH5, EXT1, EZH2, F7, FAAH2, FAAP24, FADS1, FAF1, FAF2, FAM120A, FAM13B, FAM8A1, FANCD2, FAR1, FAT1, FBF1, FBXL14, FBXL20, FBXL3, FBXO25, FBXO30, FBXO4, FCRLA, FEM1B, FEM1C, FER1L6, FERMT2, FGF13, FGF21, FGFR2, FGR, FIBIN, FICD, FKBP10, FKBP11, FKBP9, FKTN, FLRT1, FLRT3, FLT3, FMR1, FNDC3A, FNDC3B, FOXD1, FOXG1, FOXJ2, FOXM1, FOXN4, FOXO1, FOXP1, FRAS1, FRMD4B, FRS2, FTSJ1, FUBP1, FURIN, FUT1, FUT3, FYN, FZD6, G0S2, G2E3, G3BP2, GAB2, GABPB1, GABRB3, GALC, GALM, GALNT7, GANAB, GAPVD1, GAS2L3, GATAD1, GATAD2B, GCC1, GCNT3, GDAP2, GDF15, GDF9, GDPD1, GEN1, GFPT1, GGH, GIGYF2, GK, GLG1, GLI2, GLIS2, GLIS3, GLP1R, GLT8D1, GMCL1, GMPPB, GMPS, GNA13, GNG12, GNL3, GNPAT, GNPNAT1, GNPTAB, GOLGA3, GOLGA4, GOLGA5, GOLGB1, GOLM1, GOLM2, GOLPH3L, GOLT1B, GORASP2, GOSR1, GOSR2, GOT1, GPAM, GPBP1L1, GPD1L, GPR160, GPRASP3, GPSM2, GPT2, GPX8, GRHL1, GRIN2C, GRK2, GRPEL2, GSE1, GTF2A1, GTF2H3, GTF3C4, GTPBP1, GTPBP2, GTSE1, GULP1, GUSB, GXYLT1, H2AC11, H2AC15, H2AZ1, H2AZ2, H2BC11, H2BC15, H2BC17, H2BC26, H4C9, HACE1, HASPIN, HAUS2, HAX1, HBS1L, HDAC4, HDGFL3, HDLBP, HEATR1, HECTD1, HECTD2, HELZ, HERPUD1, HERPUD2, HINT3, HIPK1, HIPK2, HIPK3, HIRIP3, HIVEP2, HJURP, HLCS, HLTF, HM13, HMBOX1, HMGB2, HMMR, HNF1B, HNF4A, HNF4G, HNRNPA3, HNRNPH1, HNRNPH3, HNRNPUL1, HOOK3, HOPX, HOXA5, HOXA6, HOXB9, HRK, HS2ST1, HSD17B12, HSP90B1, HSPA5, HSPA9, HSPD1, HUWE1, HYOU1, IARS1, ICA1, ID4, IDE, IDH1, IFNAR1, IFRD1, IFT22, IFT70A, IFT80, IGF1, IGF2R, IKBIP, IKZF3, IKZF5, IL2RB, IL6ST, INCENP, INHBE, INO80D, INPP5K, INSR, INTS6, INTS7, IPMK, IQCB1, IQGAP1, IQGAP3, IRF1, IRF2BP2, IRS1, IRS2, ISL2, ITCH, ITGA5, ITGAV, ITGB2, ITGB5, ITPR3, ITPRIP, ITSN2, JADE1, JAK1, JAK2, JAM3, JDP2, JMJD1C, JMY, JTB, KCMF1, KCNAB1, KCNG1, KCNIP4, KCNU1, KCTD15, KCTD9, KDELR2, KDM4A, KDM4C, KDM5A, KDM6B, KDM7A, KIAA0753, KIF11, KIF14, KIF15, KIF18A, KIF1B, KIF20A, KIF20B, KIF21A, KIF22, KIF23, KIF24, KIF26B, KIF27, KIF2C, KIF3B, KIF4A, KIF5B, KIFC1, KLF11, KLF3, KLF5, KLHL11, KLHL5, KMT2A, KMT2C, KMT5A, KNL1, KNSTRN, KRT24, KRTCAP2, KSR2, LAMP3, LANCL1, LAPTM5, LARP1B, LARP6, LARS1, LATS1, LBR, LCLAT1, LCN2, LCOR, LCORL, LGR6, LHFPL2, LHX9, LIMD1, LIMS1, LIN54, LIN7C, LIN9, LIPM, LMAN1, LMBRD2, LMLN, LMTK2, LNPEP, LONP1, LONRF2, LPGAT1, LPO, LPP, LRATD2, LRIF1, LRP1, LRP11, LRP6, LRPPRC, LRRC59, LSG1, LSM14A, LTB4R, LTF, LUZP2, LVRN, LYSMD1, LYSMD3, LYZ, LZIC, MACF1, MACO1, MAD2L1, MAFG, MAGI2, MAGT1, MAK16, MAL2, MAN1A1, MAN1A2, MANBA, MANEA, MANF, MANSC1, MAP1B, MAP1LC3B, MAP1LC3B2, MAP3K2, MAP4, MAP4K5, MAP9, MAPK6, MARCKS, MARF1, MAVS, MBD2, MBD4, MBNL2, MBTD1, MCCC2, MCFD2, MCHR2, MCIDAS, MCM3AP, MCM9, MCPH1, MCUR1, MDC1, MDM4, MDN1, ME1, MED10, MED12, MED13, MED13L, MED29, MED8, MEF2A, MELK, MELTF, MESD, METTL15, METTL21A, METTL4, MEX3C, MFAP3L, MGA, MGAT2, MGAT4C, MIA2, MICAL2, MICALL1, MID2, MIDEAS, MIER1, MIS12, MIS18A, MIS18BP1, MKI67, MKRN1, MLH1, MMD, MMGT1, MMP13, MMP16, MMS22L, MND1, MNS1, MNX1, MOCOS, MON1B, MORC4, MOSPD1, MOV10L1, MPHOSPH9, MPL, MPV17L, MR1, MSL2, MT1F, MTDH, MTF1, MTFR1, MTHFD1L, MTHFD2, MTMR4, MTMR6, MTMR7, MTO1, MTR, MTRFR, MTRR, MTUS2, MTX3, MUC15, MUS81, MYADML2, MYBL1, MYDGF, MYEF2, MYO1H, MYT1, MZT1, N4BP2, N4BP2L2, NAA50, NADK2, NANOS1, NAV3, NBEA, NBEAL1, NBPF1, NBR1, NCAPD2, NCAPG, NCAPG2, NCAPH, NCBP1, NCKAP1, NCOA1, NCOA2, NCOA6, NCOA7, NCR3LG1, NDC1, NDC80, NDE1, NDEL1, NDRG1, NEBL, NEDD1, NEDD4, NEIL3, NEK10, NEK2, NEK4, NEK7, NEMP1, NEO1, NEURL1B, NF1, NFAT5, NFE2L1, NFE2L2, NFIA, NFIB, NFIL3, NFXL1, NIBAN1, NIPBL, NLGN1, NLGN2, NMNAT2, NMU, NNT, NOLC1, NOTCH2, NOXO1, NPAS1, NPAT, NPBWR1, NPHP4, NPR2, NR1D2, NR2C2, NR2F2, NRF1, NSD1, NSD2, NSD3, NT5C2, NT5C3A, NT5E, NTNG1, NUAK1, NUB1, NUBPL, NUCB2, NUCKS1, NUDT21, NUF2, NUP155, NUP160, NUP214, NUP50, NUP58, NUP88, NUPR1, NUS1, NUSAP1, NXPH4, NXT2, OARD1, OCLN, ODAD4, ODC1, ODR4, OGA, OGFOD1, OGFRL1, OGT, OIP5, OR51E2, OR51F1, ORC3, OSBPL3, OSBPL6, OSBPL8, OSBPL9, OSMR, OSTC, OTUD4, P4HA2, P4HB, PABPC1, PABPC1L, PACSIN2, PAFAH1B1, PAK6, PAN2, PANK3, PANK4, PANX2, PAPOLA, PARP4, PAWR, PBK, PBRM1, PBX1, PCBP2, PCF11, PCK2, PCM1, PCMTD1, PCNP, PCNT, PCNX3, PDE2A, PDE8B, PDGFRL, PDIA3, PDIA4, PDIA6, PDK1, PDLIM1, PDPK1, PDS5A, PDS5B, PDXDC1, PEA15, PECR, PER2, PEX13, PGAP1, PGM3, PGPEP1, PGRMC2, PHACTR2, PHACTR4, PHC3, PHF3, PHGDH, PHIP, PHLDB2, PIF1, PIGA, PIGK, PIK3C2A, PIK3R5, PIP5K1B, PIRT, PITX2, PJA2, PKD1, PKD2L2, PLA2G12A, PLAC1, PLAG1, PLAGL1, PLCB1, PLEKHA3, PLEKHF2, PLEKHH2, PLEKHM3, PLK1, PLK4, PLPP6, PLXDC2, PLXNA2, PMS1, POC1A, POFUT1, POFUT2, POLD3, POLE, POLK, POLQ, POPDC2, POU2AF1, POU2F1, POU6F2, PPIB, PPIL6, PPM1K, PPM1M, PPP1CB, PPP1R11, PPP1R15A, PPP1R15B, PPP1R2, PPP2R2C, PPP4R3B, PRC1, PRDM1, PRELID3A, PREPL, PRKAA1, PRKAA2, PRKACB, PRKAR2B, PRKD3, PRKDC, PRNP, PRP4K, PRPF3, PRPF38B, PRPF40A, PRPF8, PRPH, PRPSAP1, PRR14L, PRRC1, PRRC2B, PRRG4, PRSS1, PRSS16, PRSS54, PRTG, PSAT1, PSIP1, PSMD10, PSME4, PSPH, PSRC1, PTAR1, PTEN, PTHLH, PTMS, PTP4A2, PTPDC1, PTPN12, PTPN13, PTPN14, PTPN4, PTPN9, PTPRK, PTTG1, PUM2, PURB, PUS10, PUS7L, PXK, PYCR1, PYGB, PYGO1, PYROXD1, QNG1, RAB11FIP2, RAB1A, RAB21, RAB22A, RAB27A, RAB27B, RAB33B, RAB39B, RAB3GAP1, RAB3GAP2, RAB5A, RAB6A, RAB8B, RACGAP1, RAD21, RAD23A, RAD23B, RAD51AP1, RAD54L2, RAD9B, RALGAPA1, RALGAPB, RALGPS2, RANBP2, RANBP3L, RAP2C, RAPH1, RASIP1, RASSF1, RB1CC1, RBBP5, RBBP8, RBCK1, RBL2, RBM12B, RBM18, RBM24, RBM3, RBM7, RBSN, RC3H1, RC3H2, RCC2, RCHY1, RCN1, RCOR3, RDX, RECQL, REEP4, REL, REV3L, RFC3, RFFL, RFNG, RFX3, RFX7, RFXAP, RGMB, RGS16, RGS5, RHBDD1, RHEBL1, RHNO1, RHOQ, RICTOR, RIF1, RIMS2, RIOK3, RLF, RMI1, RNASE4, RNF103, RNF138, RNF141, RNF144B, RNF168, RNF182, RNF187, RNF19A, RNF213, RNF216, RNF41, RO60, ROCK1, ROR1, RPGR, RPN1, RPN2, RPS6KA2, RPS6KA6, RPS6KB1, RPTOR, RRN3, RRP12, RSBN1, RSL24D1, RSRC1, RTKN2, RTN3, RTN4RL2, RUNX1, RXRB, RYR2, S100P, SAP30L, SARM1, SART1, SART3, SASS6, SATB1, SATB2, SBF1, SBF2, SBNO1, SCAI, SCLT1, SCML2, SCN4A, SCNN1B, SCNN1G, SCRN3, SCUBE3, SCYL2, SDC4, SEC11C, SEC16A, SEC22B, SEC23IP, SEC24D, SEC31A, SEC61A1, SEC62, SEC63, SEL1L, SELENOI, SELENOS, SEMA3B, SENP1, SENP5, SENP6, SENP7, SEPHS1, SEPHS2, SERP1, SERPINB8, SERPINE2, SESN2, SESTD1, SETD1B, SETD2, SETD7, SETX, SF1, SF3A2, SFMBT1, SGMS2, SGO1, SGO2, SGPL1, SGPP1, SGTB, SH3BGRL2, SH3BP2, SH3GLB1, SH3KBP1, SHC1, SHCBP1, SHISA3, SHISA9, SHMT2, SHOC2, SHPRH, SIAH1, SIN3A, SIPA1L1, SIX4, SKA1, SKA2, SKA3, SKIL, SLC10A7, SLC12A2, SLC16A1, SLC16A6, SLC16A8, SLC1A4, SLC1A5, SLC22A11, SLC22A5, SLC24A1, SLC25A36, SLC25A46, SLC26A2, SLC2A13, SLC2A3, SLC30A6, SLC30A7, SLC31A1, SLC33A1, SLC35A1, SLC35A3, SLC35B3, SLC35F5, SLC35F6, SLC36A4, SLC38A1, SLC38A10, SLC38A2, SLC39A14, SLC39A7, SLC39A9, SLC3A2, SLC41A2, SLC43A1, SLC48A1, SLC4A10, SLC4A11, SLC5A12, SLC5A3, SLC6A20, SLC6A9, SLC7A1, SLC7A11, SLC7A5, SLC9A1, SLC9A6, SLC9A8, SLC9D1, SLFN5, SLK, SLPI, SLTM, SLX4IP, SMAD1, SMAD2, SMAD4, SMAD5, SMAD9, SMC2, SMC3, SMC4, SMC5, SMCHD1, SMG5, SMIM14, SMOX, SNRNP48, SNX22, SNX24, SOAT1, SOCS7, SON, SORL1, SOS1, SOS2, SP1, SP4, SPAG1, SPAG5, SPART, SPAST, SPATA2, SPATA6, SPATC1, SPC25, SPCS2, SPDL1, SPEF2, SPEN, SPI1, SPIN3, SPIN4, SPIRE1, SPOPL, SPRED1, SPRED2, SPRYD3, SPTB, SPTLC1, SRBD1, SRCAP, SRD5A2, SREK1, SRP54, SRP68, SRP72, SRPRA, SRPRB, SS18, SSR1, SSR2, SSR3, SSRP1, SSX2IP, STAG1, STAG2, STAM, STAM2, STAU1, STC2, STEAP2, STIL, STK17B, STK24, STK40, STOX1, STOX2, STRN, STT3A, STT3B, STXBP5, SUCO, SUPV3L1, SUSD6, SVIL, SYDE2, SYK, SYNE3, SYS1, SYVN1, SZT2, TAB3, TACC1, TACC2, TACC3, TANC1, TAOK1, TAPT1, TBC1D15, TBC1D16, TBC1D23, TBC1D24, TBC1D5, TBCEL, TBL1X, TBL2, TCEA1, TCEANC, TCF12, TCTN2, TDRD1, TENM4, TES, TET2, TEX22, TEX261, TFAP2A, TGM1, TGOLN2, TGS1, THADA, THAP1, THAP10, THAP5, THBD, THBS1, THEM5, THRB, THSD4, TIA1, TICRR, TIGD2, TIGD7, TIMM44, TJP1, TLCD2, TLCD4, TLN1, TLR6, TM6SF1, TMBIM6, TMC3, TMCO1, TMED10, TMED5, TMEM106B, TMEM106C, TMEM123, TMEM125, TMEM140, TMEM154, TMEM169, TMEM17, TMEM170B, TMEM181, TMEM209, TMEM212, TMEM232, TMEM260, TMEM263, TMEM267, TMEM268, TMEM33, TMEM38B, TMEM39A, TMEM45A, TMEM65, TMEM67, TMEM87A, TMF1, TMIE, TMPO, TMPRSS3, TMX3, TMX4, TNC, TNFRSF1A, TNFRSF21, TNFSF18, TNKS, TNKS2, TNPO1, TNPO3, TNRC18, TNRC6B, TNS3, TOGARAM1, TOP2A, TOP2B, TOR3A, TOX3, TOX4, TP53, TP53BP2, TP53INP1, TPPP, TPR, TPX2, TRAK2, TRAM1, TRAPPC10, TRIB3, TRIM11, TRIM13, TRIM2, TRIM23, TRIM29, TRIM44, TRIM59, TRIM8, TRIP11, TRIQK, TRMT10A, TRMT13, TROAP, TRPM7, TRPS1, TRRAP, TSC22D2, TSC22D3, TSEN15, TSLP, TSN, TSNAX, TSPYL2, TSSK6, TTC17, TTC39B, TTC39C, TTC7A, TTC7B, TTK, TTLL1, TTLL5, TUBAL3, TUBE1, TULP3, TULP4, TWF1, TWSG1, TXNDC12, TXNIP, TYMP, TYROBP, UBE2C, UBE2J1, UBE2Q2, UBE4A, UBP1, UBQLN2, UBR4, UBR5, UBXN4, UCHL5, UFM1, UGDH, UGGT1, UGT2B4, UHMK1, UHRF2, ULBP1, ULK2, UNC5B, USF3, USO1, USP1, USP16, USP34, USP36, USP37, USP40, USP45, USP6NL, USP9X, USPL1, UTP14C, UTP23, VAMP4, VAPB, VASN, VCPIP1, VEGFA, VEZF1, VLDLR, VMA21, VPS13C, VPS13D, VPS37A, VTI1A, WAC, WARS1, WASF2, WASL, WDFY4, WDR19, WDR36, WDR45, WDR45B, WFS1, WHR1, WIPF2, WIPI1, WNK1, WNT5A, WNT5B, WSB2, XBP1, XIAP, XPC, XPOT, XRRA1, YAF2, YES1, YIPF2, YIPF4, YOD1, YPEL5, YTHDF3, YY2, ZBTB10, ZBTB11, ZBTB14, ZBTB20, ZBTB21, ZBTB26, ZBTB37, ZBTB38, ZBTB40, ZBTB41, ZBTB44, ZBTB8A, ZC3H12C, ZC3H13, ZC3H14, ZC3H6, ZCCHC7, ZCCHC8, ZCWPW1, ZDBF2, ZDHHC11, ZDHHC2, ZDHHC20, ZER1, ZFAND1, ZFAND2A, ZFAND3, ZFHX3, ZFP36L1, ZFP41, ZFP62, ZFP90, ZFPL1, ZFX, ZHX2, ZIC5, ZKSCAN5, ZMAT1, ZMPSTE24, ZMYND12, ZMYND8, ZNF100, ZNF106, ZNF107, ZNF12, ZNF140, ZNF141, ZNF148, ZNF16, ZNF182, ZNF213, ZNF217, ZNF227, ZNF280B, ZNF281, ZNF292, ZNF300, ZNF318, ZNF329, ZNF331, ZNF33A, ZNF347, ZNF37A, ZNF426, ZNF431, ZNF432, ZNF460, ZNF462, ZNF473, ZNF48, ZNF493, ZNF501, ZNF518A, ZNF518B, ZNF529, ZNF544, ZNF548, ZNF559, ZNF568, ZNF585B, ZNF592, ZNF594, ZNF598, ZNF605, ZNF614, ZNF619, ZNF621, ZNF623, ZNF624, ZNF639, ZNF664, ZNF665, ZNF671, ZNF674, ZNF678, ZNF680, ZNF708, ZNF714, ZNF721, ZNF727, ZNF736, ZNF740, ZNF770, ZNF780B, ZNF800, ZNF81, ZNF829, ZNF836, ZNF841, ZNF844, ZNRF2, ZPLD1, ZSCAN22, ZW10, ZXDA, ZXDC, ZYG11B, ZZEF1, ZZZ3
